Paper: PMC9792884
Source: Rummagene, which extracts columns of genes from supplementary tables. Genes are given as human symbols even where the study used another organism, and not in the table's order.

Column: mmc1.xls-3-Supplementary_Table_3_The_common_upregulated_genes; mmc1.xls-3-Unnamed_2
Genes (30): MYB, TROAP, RCOR2, AURKB, MAGEA3, PRAME, MAGEA12, HOXB13, MAGEA6, EPOP, HOXC12, CSAG1, FOXJ1, CCNE1, AURKA, NOTUM, FOXA2, TOP2A, IGF2BP1, MEX3A, CHST13, ESPL1, TRIP13, RECQL4, TPX2, KIF18B, TTK, SBK1, MYBL2, UBE2C
